Paper: PMC5514912
Source: Rummagene, which extracts columns of genes from supplementary tables. Genes are given as human symbols even where the study used another organism, and not in the table's order.

Column: oncotarget-08-37332.nxml--Gene
Caption: Transcriptomic analyses were performed on laser-microdissected tumor cells from metastatic lymph-nodes of the **2**  Genes differentially expressed in metastatic lymph nodes of women with versus without brain metastasisCDKN2ACRYBA2DMKNCHST8SEZ6L2LOC283454ACTL8HRKASPHD1PAQR6SNORA76NKD2MMP11LOC100289092IGDCC3LOC100130547CACNA2D2TBC1D9
Genes (14): ACTL8, ASPHD1, CACNA2D2, CDKN2A, CHST8, CRYBA2, DMKN, HRK, IGDCC3, MMP11, NKD2, PAQR6, SEZ6L2, TBC1D9
